Source: Rummagene, which extracts columns of genes from supplementary tables. Genes are given as human symbols even where the study used another organism, and not in the table's order.

Genes (1791): TMSB4X COPE EIF1AX ADAM15 ITGA5 TMEM230 TKT DBF4 ARL2 PPP2R1A PCNP ATG5 IQGAP2 CDK5RAP3 KRAS SMLR1 TXN2 RAB11B PCMT1 PIN1 NPC2 AKR1C4 AK1 GNMT PPIC GFUS ISYNA1 EIF5 SIVA1 ZC3H13 S100A11 FASN NDUFA12 YWHAG RNH1 SERTAD1 DPYS PPP1CA RPA3 MYL6B UQCC3 CD81 GGCT HMGB2 ATP5F1A CDC37 GPX4 PDCL3 ST6GAL1 HSBP1 CHCHD10 ITPA VIM VMP1 MYL12A GLB1 PRC1 RBP5 MRPL32 NQO1 CSNK2A1 C12orf75 IGFBP2 DECR1 IER5 NUDT9 TXNRD1 RNPS1 DSP KNG1 SNRNP40 CPB2 HGD CCDC85B MIS18A GSTO1 PPP1R11 SMC4 MARCKS TUBA1C NAP1L1 AMDHD1 DHRS4 CYP2A6 HNRNPA1 PDK4 CPE TEAD2 SOD1 RBBP7 HP APOC2 ATRAID EIF3B PRDX5 DCAF7 FASTKD4 COXFA4L2 GTF2A2 LLPH LBP FABP3 PSMB1 ATP5MF UBE2E1 MRPL17 VASP BCAP29 MRPS10 NCBP2 DHRS7 IER3 TSG101 CFB TRA2B MRPL42 TUBA1B RALY PDCD4 SNRPD1 MRPL3 DNALI1 A1CF TMEM9 PBK C1S ATP5PB EIF4A2 GRN ECHDC2 CTTN C1QBP SPP2 MRPS21 SVIP ANP32E CTNNB1 LAMTOR5 VDAC1 RNASEH2B EIF3D GNS TRAPPC1 NDUFA9 GATM PPM1G GTF3C6 BUD31 PIM3 FUNDC2 WDR18 FCGRT NONO UBE2T DPH3 RAD51C AP2B1 CTAG2 RND3 RTL8A CYP2C9 MGST1 ZC3H15 HSF1 NEDD8 APOB SNRPD2 SUMF2 SIGIRR FIP1L1 PRKRA MGMT MAF1 RAB5C MCM7 TLCD4 LY6K SELENOM TAGLN2 OAZ1 SNRPB2 SLC27A5 KDELR1 SNX3 MAGEA1 APOH EPC1 WASF2 SSR3 CENPN BDH1 FABP5 ILF3 SPP1 GSTA1 RSU1 KLF4 SLIRP PDCD6 UBE2L3 SFPQ RTL8C SNRPN APOA2 MTX2 TNFSF10 RFC2 CD2AP MVP MAD2L2 ZFYVE21 SMARCA4 TPD52 SPESP1 YWHAZ GTSF1 HPR AKR1C3 CPNE1 C3 ACMSD KIN HHEX SAR1B HNRNPH3 SPINK1 PSMA3 C2 TCAF1 CCT8 HIF1A EHHADH MLF2 PXMP2 CCT5 KHSRP PRSS23 SRSF6 XRCC6 CDK1 CNOT7 SLC25A6 STARD10 CPS1 LEPROTL1 RAN SELENOP EIF2S2 FABP1 ATG101 BHMT CHD1L EBP SEC61G DNMT1 BRD2 HMGN3 UFD1 SF3B2 RDH16 SPAG4 NR1H4 PHLDA2 YBX3 ARL3 ABCA6 HAGH PDIA6 TRAPPC4 RIDA CFL1 PKIB ACTB LDHA CCNB1 ZNF428 UQCRH PABPC1 ALAS1 TOMM20 POLR2F GNL3 CYP4F3 DCXR TPX2 TOMM7 TTR KLF6 SC5D TIMM13 SFT2D1 SERPINH1 CYP2A7 PLEKHJ1 ALDH1L1 PFN1 CTSA UCHL1 ACTG1 SAT2 CD63 YWHAB ADRM1 KHK POMP TCEA1 BRD3 ACP1 SRI PPP1R2 GAR1 CYSTM1 ZNF292 NAPRT MRTO4 RRM2 CSKMT TIMCC TMEM205 AKR1C2 SRSF10 COX4I1 DARS1 RHOB EWSR1 LYRM4 PHYHD1 PHPT1 DCTPP1 FETUB SUPT16H FGB GPX1 STIP1 TMX1 IFT22 ACADSB LAGE3 FAM162A BBX DRAP1 FAM3B S100A10 IL32 PHGDH NDFIP1 POLR3K RBM39 DDX1 RPN2 SCP2 BTF3 PNP GLUL TRMT112 CITED2 SELENOH DPY30 FOXA2 HMGCS1 DPM2 SELENOK PRODH2 SAMM50 MCM4 VIL1 CDCA7L CFHR3 DPCD MORF4L1 ANXA2 CMC1 PTGES2 TMEM176B EIF5A SBDS PLP2 SSR2 ATP5IF1 F7 UTP11 MEA1 TPM2 PFKFB3 CALM2 RRP7A CFH VTN EMC8 CXCL3 CHORDC1 JMJD6 RAB11A CAPZA1 CLTA NICOL1 PARP1 TSC22D3 UBE2A PAK1IP1 RRM1 SMAP1 PCBP2 APPL1 ATP5F1D NRBP1 ADIRF PTMA LRRC42 TROAP TUBB4B RRAGD MAL2 MOB4 PLEKHB2 UBP1 UBE2V2 ADM UBA1 CPN2 STMP1 BZW1 RSF1 UGT2B10 MYL6 WAC SNRNP25 CLDN15 SELENOS POLR2C APOM VDAC2 GNB2 HIKESHI CISD3 NPW FXYD1 ATP6V1G1 ACYP1 MICOS10 RPP30 ST3GAL1 SERPING1 LY6E MANBAL DAD1 ECHS1 TPI1 POLR2L JPT1 ENO1 CAT CCND1 SF3B5 AMD1 CCAR1 DYNC2I2 MRPL9 CCT2 EEF2 MTHFD2L PGRMC1 CYP3A5 CIAPIN1 DDOST LSM5 MED4 UBE2D3 CSE1L ARPC3 POLR2K ITPR2 KNOP1 CDKN2A PON1 GRHPR EIF3F RIOK1 CDC123 SNX10 ENY2 CENPM NDUFB3 PPIL1 KRT19 PRR13 UPF3A DYNLRB1 PCK2 TMEM45A CFAP36 RUVBL1 TIMMDC1 AP2S1 NDUFS8 ADH6 CMSS1 WDR54 OTC ALDH2 CNBP MTHFD1 HRG ATP5MJ PAFAH1B3 NEU1 IQGAP1 OTUB1 UGT2B7 TK1 TST MIF AOX1 SYPL1 BCHE HDGF MAPRE1 AFM CDO1 MAGEF1 GALT CFHR2 VPS35 PSIP1 MAGEA3 MTF2 PRPF38B VRK1 IFI6 HDAC1 ALB C1R CIRBP SERPINC1 EIF3H LAMTOR1 PHYH CPSF6 PSMF1 CHMP4B PRCC H3-3A UGDH METAP2 PRPF6 ATP5MC3 MET PIH1D1 PAGE2 CHRAC1 MAGOHB MZT2A CCZ1 GOLM1 CLDN4 BUD23 COA8 PTTG1 PRAP1 DDAH1 TMEM18 ARLN ELOB HNRNPK CRYL1 DRG1 PES1 EXOSC3 TMEM237 EIF3M ENSA SNAP29 NHERF1 SYNCRIP CFHR1 BCLAF1 WBP11 EGFL7 PPIG PDCD6IP CTH TRIM28 HSD17B6 FLYWCH2 CDHR5 CD74 S100A6 ERO1A RNF213 NDN RSRC1 RFC4 CCDC28B ACTR3 UBXN4 HMGXB4 NIP7 CSTA ZNF706 MAP1LC3B CES2 FKBP4 CD302 CDC42 ARPC4 MRPL18 AP2M1 NRP1 GABARAPL2 MACROH2A1 MDK FGA ANXA13 NCBP2AS2 SET IFT57 TARS1 GPX3 IFRD1 EIF3E XBP1 LPIN2 CD151 NPM1 RPF2 PNMA5 SH3BGRL3 ASGR1 CENPF BIRC5 ALDH7A1 TPM3 ATP1B3 PLEKHF2 FXYD2 CCT6A EIF4A1 SERPINA11 RAB10 FNDC3B GLYAT CENPW DDX56 G0S2 RANBP1 SERPINB6 ADD3 APLP2 LGALS3 NIPSNAP2 POLD2 MMD CDKN3 NARS1 SELENBP1 PPP1CC TOP2A ARPC5L GCA SLCO1B1 RAD1 GCDH RBX1 IFITM2 RBIS APEX1 RNF114 NDRG1 DIO1 SLC38A3 CEBPA PPP1CB ADH1A RGN MCL1 YY1 DMKN ERH TMA16 DSG2 KLHDC3 MAD2L1 HLA-A CYREN ARF1 SMARCB1 CD59 PSME3 EIF3L VPS29 MYO6 TMED3 UBE2E3 C19orf53 ACY1 MAGEB2 CALU SNAPIN TFAM DBI BRK1 ITIH4 APCS GNL1 ANXA4 ORMDL1 SERINC2 ACSM5 PHF14 H2AZ2 VCP TM7SF2 TMSB10 BUB3 CPVL SKA2 LDHB TMED10 ITM2C PERP ARID4B ICAM1 LGALS3BP SERPINB1 TMA7 CYCS ADH1C DDX27 PPIH TCP1 HES6 PGK1 SNX6 COPS9 HAUS1 CADM1 MSMO1 NAA50 GDF15 SEL1L COXFA4L3 UQCC5 ASGR2 ARPC2 CYRIB HILPDA TFF3 GGH SLC38A4 RWDD4 COXFA4 CHCHD2 COX20 DYNC1H1 ACSM2A RNASEH2C PSMC1 SCCPDH BAZ1B SNRPD3 PKM GSTM3 CALM1 CHPT1 ALDH3A2 S100P MYADM GNB1 ATP6V1D EIF1B CCT4 PLOD2 MUC13 OLA1 CYP2D6 EIF4A3 NOL7 PSMD14 KLHL7 RTN3 LMNA STX3 MACROD1 CBX6 GPAM F5 PRELID3B UBE2N PROC LAMTOR4 SRP14 RGS2 AADAC HPRT1 YWHAH HMGN1 TSPO SLC39A4 SLC2A1 TMEM120A H2AZ1 ZG16 MRPS35 GDI2 TMEM258 P2RX4 PSMD1 TAF9 DDIT3 WSB1 ATP5MG TSPAN3 DDAH2 GNAI3 MPV17 BAG1 PCK1 APIP HNF4A LEPR NAT8 NUP42 SLC39A7 TXNIP CLK1 FUOM MLF1 TCEA2 PTDSS1 CIAO2B KIF5B TMEM256 BTG3 CYC1 RAMP1 TIMP1 BCAM SEC11A DYNLT1 NOP58 MEST ADI1 PPT1 SERPIND1 NDUFA6 SPATS2L TAT OAF F2 CGNL1 ACSM1 ANXA6 GSTP1 CCNI SUMO1 WFDC2 U2SURP EID1 APOE NUPR1 AKR1B10 PIPOX SMS LGMN UQCR10 AKR1C1 GPT2 LSM7 SERPINF1 GLRX LRRC59 SLC2A2 POP7 CFAP298 NOP10 CAPZB PRIM1 NOP56 SCD SFN HINT2 TSPAN13 PSMG3 EIF4G2 NSMCE2 SHMT1 GADD45G PGAM1 TCEAL9 ABHD12 MARCKSL1 CD14 SUCLG1 LIMS1 GPBP1 SUMO2 LYAR PSMD7 PPP1R1A SUGT1 HES4 FBLN1 NUDT21 POLR2E FXR1 MAGEA6 GAPDH MYLK PNRC1 OCEL1 DDX21 MTTP NXT1 GRB2 ACSM2B ILF2 SAA1 TIPRL RTP3 PDCD10 IGFBP4 ERGIC3 IDH2 LYZ RBP1 CYBA ELF3 VKORC1 DEGS1 ATP5PO AKR1A1 RAB7A BAG2 UGP2 DUSP5 TIMM9 BIRC3 PPDPF PRRC2A ATP6V0E2 UBD BHMT2 GALK1 SNRPC MCM5 STMN1 SAA4 SELENOW GJB1 EIF6 ARL6IP1 UBL5 DAO PIGT SLC25A18 FGL1 SCGN NARF VPS72 VCX EEF1E1 TPRKB NET1 NAP1L4 SNRPE GCC2 PSMB2 NUCLEOLIN MTCH1 GAL3ST1 CACYBP TKFC MRPL41 POLR1D AGR2 HPX ATOX1 TPR PEBP1 SLC39A6 FGGY HNRNPR PSENEN PSMA1 ALDH4A1 GAGE2A ARL4A HABP2 NDUFS6 SLC52A2 NELFE APOC1 PSMB6 DSTN RNF7 PPIL4 F13B PLOD3 NMB RNASE1 BANF1 CMTM8 PRXL2A BAX ZWINT RAB13 GLYCTK NUDT5 KHDRBS1 AKR1B1 WEE1 COA1 SERPINA4 ARG1 CCT7 HDAC2 ATP6V0B P4HA2 PDCD2 SACK1D TIMM8B RBM25 KRT10 VCX3A TAX1BP1 RAB17 TUBA4A ABCF1 SEC14L2 RALA ASAH1 BTG1 XRCC5 HERPUD1 MACROD2 NR1I3 TMED4 TMEM14C TIMM23 S100A13 CMTM7 H1-2 SLCO2B1 RNF5 H4C3 NDUFA2 TPGS2 C11orf58 GINS2 ASRGL1 TFPI NAXE OSTC TERF2IP GLUD1 SMIM19 LAMB1 FTCD C14orf119 HMGB3 FBL SNAPC1 TFF2 BKGD ACOT13 CDC20 SLC75A1 REX1BD ESPN EIF4E2 CKAP4 HEXIM1 HCFC1R1 NUCKS1 AAMP HSD17B4 RNMT NUP62 MED21 PRDX4 EIF4H POR CP ACTN4 PDCD5 FMO5 PON3 PTBP1 SOX9 AGXT DENR TMEM98 NASP IVD SDC4 DKC1 KNSTRN TYMS AQP9 AK2 ALDOA ABAT UBA2 PCBP1 ATP5MK SNRPA TUBB NUTF2 C8B ATP1A1 RAMAC GSTK1 THOC7 SNRPG PEMT CRTAP PSAP ACSL1 CRIP1 EZR CES1 HPGD IGFBP3 SDS NME4 ZFP36L2 PRMT1 LSM8 AZIN1 MLXIPL B4GALT1 HLF ACTL6A RHOA SLC25A39 TLE5 CYP4F2 IMP4 COL18A1 TES HNRNPA2B1 MASP2 DUSP23 RHBDD2 LGALS4 CDK16 PMAIP1 AZGP1 BAMBI APP S100A16 MTPN ABCB4 CXCL8 YKT6 TCF7L2 NNMT MGST2 ATP2B1 UQCC2 BRIX1 SULT2A1 RBM17 HMOX1 PLG CASP6 NBEAL1 RGL2 COMMD6 APOA1 ASL GC VARS1 DYNLL1 G6PC3 ANP32B PARVB NDUFV3 CHMP2B VEGFA PPIA C5 PLPP2 RSL24D1 HPN MRPL43 GANAB BBLN CCNB2 IL6R CMBL PNRC2 PAG1 ACTR10 ATF5 TPM4 CAV1 FOXA3 MALSU1 NUDC HNRNPA0 MZT1 FAM133B PCYT2 CLIC1 SERF2 KARS1 TMEM176A NDUFB9 SMC3 GTPBP4 IMMP1L DDX18 LBR C4BPB MMAB NEDD9 KPNB1 SSB HNRNPU ANXA5 CBX5 WDR83OS TGFB1 MYO1B CCDC34 HAO1 G6PC1 PAGE1 HPD SLC51A RBM3 AKR7A3 ITIH2 MAPK1IP1L GPT PPP4C CCDC124 CNN2 HNRNPC EXOSC8 PRG4 LYSET TFRC RPP21 FGFR1OP2 CALR KMT2E CNOT10 ENAH GTF2F2 HSD17B10 CHLSN GPI SPATS2 NUDT1 ADH1B PRNP NUSAP1 EVA1A NIFK CST3 HMGN2 BNIP3L TAF1D ITGB3BP TDG SLC38A1 NDUFB2 PCLAF SLC66A2 HNRNPD ISG20 ASPSCR1 ILK GLG1 TPT1 MPST C8A DHTKD1 PFDN2 PAPOLA CIB1 ATP5F1B CYP4F11 MRPL13 SERBP1 MRPS7 ANP32A ARPC1A DAXX PLAAT4 G3BP2 EPHX2 TKTL1 TBL1XR1 FUNDC1 YWHAQ HYAL1 RBP4 APRT NAE1 H1-0 DDX39A RUVBL2 ZCCHC17 AURKA MMADHC ATF4 YAE1 PRR5 CDK2AP2 MRPS6 CKLF SMARCC1 SF3B4 CHD4 ABCA5 BCL2L12 PAH KPNA2 FMO3 CKS1B YME1L1 LYPLA2 NDUFB11 WTAP ATP5MC2 SRSF3 ARFGAP3 DCUN1D5 CYP2C8 ANG EPHX1 CYP8B1 S100A4 HAAO ECI2 GAGE1 MAFF RCN2 VAMP5 PLBD1 MANF ING2 APH1A H3-3B ATP6V1F PSMD2 H2AX TF MRFAP1 FKBP3 ZNF580 BTF3L4 ESF1 DEDD2 PPP1R16A DYNC1LI1 SINHCAF SLC67A1 SRP9 RIT1 PCBP4 MED28 SYF2 LMO4 SERPINA7 AHSA1 AHCY RAD21 SOX4 HNRNPM EMP3 CFDP1 PRKAR1A PDZK1IP1 APOA5 HMGCS2 DDIT4 F12 ACAA1 FBP1 SELENOT TMEM50A COMMD3 DDX5 NME1 TDO2 PAFAH1B2 AGPAT2 COX7A2 OST4 OSGIN1 PLTP ACAT1 NGDN ARL6IP6 ALDH6A1 SUB1 ANPEP SEPHS1 CD99 PHIP SLBP CYP4A11 INO80C SNRPA1 SNRPF AR LAPTM4B PA2G4 CYB5R3 UGCG TIMM44 YWHAE TXNDC17 SRSF9 NOSIP FTH1 TSPAN8 TGIF1 MIDN A2M ATP1B1 NOL3 EIF3G TMEM141 RAB18 IMPDH2 EFNA1 HAT1 HP1BP3 ATP6V0D1 CSTB PAGE5 CSNK2B CCL15 NHERF2 SLC10A1 MID1IP1 SAE1 CAP1 CD320 TOMM22 TPD52L2 POLR1F TAX1BP3 FAH POLR1H GNAS SCAND1 RAC1 VMA21 DHCR24 STK17A BCAR1 ZNF22 SAR1A TMT1A COPS8 BAG3 APOC3 AQP3 SRSF7 GPC3 MYC SPAG16 ADH4 AMBP SLC27A2 CDC34 SUCLA2 ALAD GAMT DEFB1 STRAP AGMO LTV1 TMBIM1 PNKD CBX3 CSAG1 IFI27L2 RAE1 ARPP19 SRM HNRNPA3 MAGOH PLIN2 C8G SNU13 DTYMK SERPINE1 SRSF2 TBCC NACA RHEB ZFAND2A ITIH3 PSMG2 MRPL14 PRKDC THYN1 LTAP1 SLC6A8 ITGB1BP1 GOT1 THOC6 TUBG1 CCL16 TOMM40 PHF5A NDUFS5 DPM1 MTHFS PRDX2 NPM3 TXNL1 MRPL28 UBE2C FKBP1A RSL1D1 TM4SF1 LSM2 MFF PLIN3 IGF2BP2 VBP1 DEK BZW2 CCN2 EIF2S1 ABT1 SLC37A4 TTPA WDR45B ERRFI1 MCM3 LSM6 SULT1A1 SLC3A2 COA6 DHRS1 PDAP1 RCL1 SAP18 SLC39A1 SMIM24 MED10 SRSF11 BAAT SERPINA6 NUCB2 HLA-DRA RHOG NCSTN PFDN4 ODC1 DDX24 ATP5F1C KRT8 MKKS RHOC TUBB2A EMG1 SMC2 NR2F1 IER3IP1 CYB5A UPB1 GLO1 ZNF207 CYP27A1 AGRN ARPC1B PRAME BAK1 POLR2J COMMD2 M6PR LRP1 MAGEC2 GADD45B STXBP6 MAZ MYL12B ETNK2 MYL9 SDC1 PTTG1IP HMGB1 MAGEA12 UQCRQ RNASET2 AURKAIP1 SSRP1 RBMX SPCS2 SORD UQCRB ALDOB POLR2H ZYX IGF2BP3 PECR ITIH1 MRPS2 FEN1 PFDN5 UCHL3 DNTTIP1 ACOX2 RTRAF HINT1 PDIA4 FGG ATP6V1E1 MYLIP PAICS CDK4 BNIP3 ASPH GET3 YBX1 LYRM2 CAV2 PSMA7 BLVRB EMC9 TOMM5 HSD17B8 LSM3 TMEM106C SSBP1 HCCS TNFRSF12A CMTM6 CALM3 EEF1A1 MED30 COMMD7 XRN2 MRPL47 NDUFB5 CKB CCT3 SMIM14 TRMT6 CKS2 LGALS1 FUS TXNDC12 SRPK1 CTSC HES1 SNX5 CHMP5 ITGB1 ATIC INSIG1 CBX1 SORBS2 SLC50A1 FUCA2 MST1 NUP37 PFN2 GPATCH4 METTL5 SF3B1 IRF2BP2 TSC22D1 TFPT SDC2 CHMP1B LECT2 CNIH4 BSG TFR2 PRRC2C HNRNPAB LEAP2 QPRT NDUFAF6 PRPF40A DYNC1I2 CDC42EP1 LSM4 RBM8A UBE2S HNRNPDL AHSG PTGES3 SLC1A5 DHRS4L2 FKBP10 SLC22A7 MIX23 UGT2B4 ARF5 METTL9 EPCAM MRPL15 CAPZA2 ASS1 CYP2E1 COX8A TMEM147 EEF1B2 CCL20 SNRPB ANGPTL8 CNPY3 EIF4E PLEKHA5 TAF3 SF3B6 RUSC1 SF3A2 ASPDH USP1 FLOT1 REXO2 HMGCL DCAF13 SERPINF2 HAL SERPINA10 G6PD RSRC2 CDC25B SNW1 CTNNAL1 A1BG DCTN2 HNRNPA1L2 STOML2 ELOC MAT1A ORM2 CD164 PRMT2 EIF1 ARF3 TM4SF5 TRA2A PLOD1 MRPL50 GNG5 ORM1 PGP MAP4K4 WDR1 ACOX1 DUT CAPNS1 CD24 CCN1 NDUFC1 PSMB5 PSMA4 ANGPTL3 BAG6 HDDC2 GBE1 UBE2K F10 GMNN PFDN6 ADSL ATXN10 CHTOP STARD3NL CBR1 UBE2I HMGA1 SRRM1 HNRNPUL1 HNRNPF PCNA PSMD11 RNASEH2A HJV UPP1 CHCHD3 C4BPA TMEM14B SMIM20 CORO1C PIK3R1
Column: 12943_2024_2062_MOESM2_ESM.xlsx-HVGs_of_subtype1-Unnamed_0

Genes (940): CDC42 MORF4L2 BCL2L12 IGFBP2 GGCT NAP1L1 TXNIP C8G TAT SVIP RANBP1 KPNB1 MRPS16 TFDP1 KIF5B FGB PCLAF TALDO1 RNPS1 ATXN10 MPHOSPH6 SCP2 EXOSC3 CENPN LY6E FBXO5 NCAPH2 MST1 MAD2L1 PAFAH1B3 ASS1 CCT5 TK1 RPA3 CDKN3 SLC38A3 SYNCRIP ATAD2 RSRC1 HMGB3 FXYD1 TMA7 HMGB2 TUBB4B CYP2D6 EIF4EBP1 CENPQ BUD31 RAD23A VBP1 SLBP TMX1 F12 PFN1 RTN3 MKKS FTCD PRIM1 CBX5 BUB3 PHF19 CNBP DST FGA SSRP1 CKAP2 MAD2L2 KPNA2 ATP5F1C CDK1 PHF5A PPIL1 ATP5MJ ETNK2 CNOT10 CKS2 SERBP1 MARCKSL1 PPDPF PBK ERRFI1 FLOT1 C3 CPS1 SERINC2 RAN TM7SF2 EZH2 PPM1G SNRPC KHK RNASEH2A EIF4E SSNA1 CLSPN DHFR RHEB AP2M1 POLR2J ASPM PDK4 CYP2C8 C21orf58 NUCLEOLIN ASF1B TPX2 HAO1 HNRNPH3 TMEM14A AK6 COA1 ST6GAL1 UCHL1 PAK1IP1 CMSS1 MND1 GAGE1 GPRC5C CCNA2 CALM2 PHB1 SAC3D1 UBE2S ANAPC11 HNRNPA0 NOP56 RBBP7 PA2G4 MCM4 CCNB1 CENPU APCS PABPC1 SKA2 SNRPG RRP7A RBX1 HMGN1 MACROH2A1 TIMCC CSNK2B SLC40A1 RSRC2 ACTL6A G2E3 FADS1 ZNF207 UGP2 AURKA TOMM40 MET CBX1 MCM3 U2SURP CRTAP GTSF1 ARG1 PAXX YWHAB COPRS MASP2 PSMA3 HMGN3 STMN1 PON1 KARS1 BNIP3 LDHB ECT2 DSCC1 TPM3 APOC3 BRIX1 UPF3B TRMT112 UBE2C PTTG1 TF DHRS3 MLXIPL RALY RBM8A SLC27A5 C2 ILF3 BLVRB CYP2C9 DTYMK CFI APOB SACK1D POMP ASGR1 RBP4 MRPL11 MRPL37 OAF HP PCK1 NDUFS8 RUSC1 DCXR ENY2 H3-3A TAF9 FKBP4 ANXA2 DEPDC1B MRPS11 GTF2A2 GPN3 HAUS1 MRPL3 CLN6 GLYCTK C1R TUBA1B ZKSCAN1 SEC11A HPN RPP30 TOMM22 HNRNPA1 SNRPB2 TMPO PRAP1 SNRNP25 H2AZ1 ADSL NAE1 HNRNPDL LEAP2 ADH1B TCF19 MAGEA1 STARD10 SMC1A RNASE4 MRPS10 PSMC5 CYP2E1 THOC7 PGP GNG5 NDUFB1 TUBA1C NOP58 YWHAH BTG3 RACGAP1 NDC80 FOXM1 NABP2 RUVBL2 ACP1 PMF1 ORC6 PCNP CDCA3 FABP5 ANGPTL3 AP2S1 SCD RIDA RANGAP1 DCTPP1 ITGB3BP KHDRBS1 SAT2 BHMT CENPE ANLN PFDN2 MAT1A ASPDH PSMA2 NUDT21 UCHL3 NDC1 H2AC20 CDO1 RALA LRRC59 F10 GLB1 PTMA SEPHS1 DYNLL1 SMC3 SPC25 PSMA4 CCT4 LAPTM4B PAICS CBX3 H2AZ2 GMPS GOLT1A PDCD5 ANG SFN H2AX CP NAA50 POR G6PD SGO1 PTBP1 DCTN3 NSMCE2 PEG10 BUD23 SPAG5 FBL CFH ACOX1 PPIH KIF4A ZWINT AHSG SNRPA STOML2 SUGT1 UBE2T COL18A1 TTK CTNNAL1 CFL1 IER3IP1 ELOC MRPL18 MZT1 PHGDH SELENOP PRMT1 PLG RAD21 TMEM98 GADD45G CDT1 SNX5 MPST CCDC124 F5 SRSF2 PDAP1 PRDX2 UQCR11 VRK1 PSMB8 SUPT16H PPP1CA SSX1 TXN SRRM1 SERPINC1 CNIH4 LGALS4 BAAT PLP2 CRIP1 DCK SERPINA6 LSM6 CTSD APOA1 IFI27L1 FUS MDK APOA5 GINS2 CCDC34 NONO SLC67A1 MICOS10 AOX1 DDX39A TMEM176B ERO1A ACSL1 MCM5 INSIG1 GATM TUBB SMC2 AZGP1 DCAF13 PRKDC SAA4 MGME1 GSTA2 RBBP4 ETS2 NUP85 TST SNRPA1 MAGOHB PCMT1 GLO1 PLAAT4 MZT2A SNRPB CISD1 ARPC3 BANF1 CYP3A5 ATP1B3 MYO1B HMGN2 CNPY3 DEPP1 HIRIP3 BZW2 PSMD14 PARPBP PGD VEGFA APOA2 BOLA3 LSM8 NUF2 TUBG1 FABP1 HNRNPM CYP27A1 PSMB2 NUDT1 TAF15 COPS3 SERPIND1 PPIA GUSB CENPV HNRNPD SLC2A2 SNU13 PSMG3 RAB13 NUDC PSMB9 CENPF ATIC EIF1AX H4C3 UBE2L3 APOM CMC2 MRPL13 KLHDC3 SUMO2 ZCCHC17 DKC1 XRCC6 MRPL57 EIF4A3 SFPQ EIF2S1 DYNLT1 NR1I3 RAD1 SORD ALB CCNB2 KIF23 UBE2V2 SPC24 UBE2I FEN1 POLR2H DPM1 PSMA7 POLR2G ARHGAP11A RRM2 PNRC2 CENPA TMEM237 KNG1 FN1 MCM7 CD320 AHCY PIN1 CKAP5 EMC9 DSN1 GINS1 OLA1 TKT TMT1A TMSB10 GTSE1 CDC45 GPX2 CYB5A SSBP1 MIS18A A2M POLE3 RHOA SLC22A7 ANP32A POLR2K RFC4 MORF4L1 ZNF706 INSR CFHR2 C4BPB SNRPD2 CCT6A CDK4 SIVA1 RUVBL1 YWHAE SPDL1 HAT1 MYBL2 TYMS MRPL47 MIS18BP1 SULT2A1 C5 FGG ACYP1 ACSM2B RTRAF PROC LRG1 SF3B4 FARSB ADI1 G6PC1 ARPC5L CYB5B EMG1 SAE1 SERPING1 HPRT1 CENPM VPS29 RBMX ECHDC2 ITM2B SLIRP TPGS2 COX5A SKA1 SAT1 PFDN4 ACTB CPB2 HMGB1 TTR ANP32B MRPS6 CDCA7L MEA1 AKR7A3 PSMG2 PPP1R16A UGT2B15 HNRNPAB PTGES3 PAGE2 PAH HGD ILF2 CYP4A11 F2 RFC5 RFC2 FAM133A GDI2 JPT1 PRDX1 CYP4F3 LYAR SKA3 YWHAQ MXD3 PSMD7 HPD CKS1B APOE NUDT5 PCNA GPX3 TROAP TP53INP1 XBP1 CCND1 SRSF10 C4BPA NHERF2 GMNN SUB1 ARLN NUTF2 SLC38A4 CDC123 NCAPG CACYBP UQCC2 POP7 NEK2 CHCHD3 TIMM13 SRSF3 NELFE AADAC LEPR TMEM45A TM4SF5 HACD3 GLUL PSMD11 DBF4 BUB1 PSMB1 ATP5MC1 CENPK METAP2 CLTA PSMC3 COX7B2 TUBB2A MDH1 SMPDL3A SNRNP40 CDCA4 PPP4C NXT1 CES2 HDAC2 ALDH6A1 RAB11A IL32 CDHR5 TCP1 NUCKS1 DNMT1 BARD1 CDCA8 SNRPD3 CCT2 PSME2 ACAT2 TPRKB TUBA3C ITIH3 CCT3 HRG SERPINA4 MSMO1 SSB VPS35 PSMA1 PLK1 SGO2 ASF1A ACAA1 TMEM97 MRPL27 LSM5 AURKB TMEM205 CARHSP1 SNRPF PARP1 SET MELK H3-3B CFB RNF26 KNSTRN HMMR TOP2A MRPL9 MZT2B APH1A CDKN2C ATP5F1B HPX UBE2A A1BG KIFC1 CHCHD2 PAGE5 ZWILCH PPP1CC RPA2 ENSA MED21 MKI67 HNRNPUL1 VIM CALM1 LSM4 H1-10 CHEK1 PCBP2 VNN1 CKAP2L EXOSC8 DLGAP5 RNASEH2B NUSAP1 COX8A EIF2S2 ZDHHC12 RFC3 GCHFR COMMD4 XRCC5 TECR ALDOB CDCA5 MRPL22 PCK2 GRHPR STIP1 TAGLN2 ATP5PB SNRPE DDX46 ACSM2A HMGCS1 SMC4 UQCC3 VDAC1 SRPK1 SMARCB1 NQO1 PPA1 NDUFB11 EPHX1 RGN NNMT ANP32E GSTP1 PRC1 EEF1D APOH EIF1B ITGB1BP1 MRPS35 SNRPD1 APOC1 ANGPTL4 DYNC1LI1 DEK CDKN2A CFHR1 ALDOC DENR TUBA4A NASP NDRG1 SERPINA7 SMIM14 IGFBP4 BRI3 AMBP PARP2 SCARB1 YBX1 POLR3K CYP17A1 TPI1 PSIP1 DYNC2I2 OAZ1 YWHAZ SERPINF2 FKBP1A KNL1 RNASEH2C PSMG1 RPN2 FKBP3 IGFBP1 GGH KIF2C SAP18 C1S UBE2N AKR1B10 S100A6 LSM7 SLC25A3 CENPW VDAC3 FANCI KIF22 HNRNPA2B1 PSMD2 HNRNPC CDC25B EIF3J CKLF LRP1 AKR1C3 HSBP1 CTTN ASRGL1 CDC6 NOL7 ASL SERPINA1 PGAM1 COXFA4L2 ORM1 DPYS KLF6 HES1 EIF5A ERH CD14 EIF5 NDUFA12 RAD51AP1 PNRC1 TFAM PLIN2 ADRM1 CLIC1 EFNA1 TMEM123 HNRNPK LBR MRPL51 MAGOH SRP9 C12orf75 RAD51C PON3 LSM3 LMNB1 CYCS LRR1 RHNO1 CYBA IMMP1L HMGCS2 IMPDH2 PKM POLD2 LSM2 RHOB ADH1A FAM111A TXNDC12 PSMB3 DEPDC1 SMS SRSF7 COPS6 HNRNPH1 GPT TMEM106C HJURP TDO2 HNRNPA3 CDC20 CCDC107 RBM17 WBP11 FN3KRP TOMM5 TFPI NUDT15 SEC14L2 RRM1 CCT7 ITIH1 CSE1L AHSA1 TMEM14C SOD2 RCC1 FBLN1 VTN NPM1 CSRP2 TFR2 FMO5 ALDH1L1 BIRC5 NME1 APOC2 HNRNPR KIF20B EIF3M GTF3C6 USP1 SPON2 PHB2 PLOD2 EEF1E1 TACC3 ALDH2 ODC1 OIP5 ORM2 ARL6IP1 CALM3 HP1BP3 COXFA4L3 PSMC1 ACTG1 CIP2A UFD1 AQP9 ATP5IF1 POC1A BAX YEATS4 BCL7C NUP37 TRA2B TEX30 FBP1 TIMM10 HNRNPF DRG1 DDAH2 CCT8 AGXT TRIP13 LBP HSD17B6 DUT HELLS FCGRT SLC25A5 SORBS2 MAPRE1 CENPH HMGA1
Column: 12943_2024_2062_MOESM2_ESM.xlsx-HVGs_of_subtype2-Unnamed_0

Genes (1487): HMOX1 ALDH2 MAP1B SPINK1 AP2M1 TMEM106B GNL1 MOB4 CIAO2B PFN1 SDC1 H1-2 YWHAQ AKR1B1 GSTK1 HAAO PEBP1 GTF2A2 TMA7 NOL3 C1S IFI6 CD14 GLRX TAX1BP3 FOXA3 CLTA RAB13 AADAC CXCL3 AMDHD1 DYNC1H1 GTPBP4 PGAM1 FAM3B GLG1 TNFRSF12A RGL2 IGFBP3 SNAPC1 MYH9 PCSK1N ATP5MC3 ATP5MG MTX2 HERPUD1 SCD ABCF1 DCUN1D5 CFH NFKBIZ SERPINA4 PON3 NENF C4BPB SUGT1 LEPR SAA4 MYADM HNRNPDL ITPR2 SLC51A PMAIP1 DBI FKBP8 PPP1R2 ALDH3A2 SERINC1 EIF3D CLPTM1L ASAP1 SERPING1 CYRIB GDF15 ZFYVE21 CAPZA2 SLC67A1 SF3B4 NR2F1 DHRS1 NAP1L1 SNU13 SEZ6L2 AGPAT2 MARCKSL1 EEF2 PKIB ZFP36L2 GALK1 STXBP6 DHFR ZFP36L1 ATF4 ADD3 DAD1 HHEX TKTL1 ADH1B DYNC1LI1 PRRC2C PTTG1IP YIPF3 STXBP2 SYF2 VAT1 PSMB5 SET UGDH SEC61G TDG CMBL GSTO1 APOA1 TRIB1 MAFK DARS1 ZC3H12A PECR ACSL1 ARG1 LRRFIP1 CITED2 YAE1 GAPDH ECHS1 RAC1 ATP6V1F NOP56 PRRC2A ASPH PRR5 UGT2B7 GALT RTL8A COX8A TPM3 GPX4 SRSF3 A1BG RNMT PAPSS2 SVIP REXO2 SKIL HNRNPF TIMP1 UCHL1 CEBPA PPP1CA ENY2 GLUD1 PRAME CD2AP SARAF ATP5F1C CIRBP PAGE5 SDS ASS1 CYP4F11 GADD45B SF3B1 EIF1 CD24 STK17A PTBP1 ETNK2 CPVL ADM KLF6 RNPS1 FH SLC37A4 MVP DDAH1 MTF2 BAMBI CFL1 PRKRA RIOK3 ADGRG6 TPD52 MASP2 CA9 EIF3L ATG101 F2 SCP2 SLCO1B1 CD320 ASGR2 STMP1 SDC4 DDOST S100P YBX3 MST1 NDUFB5 SERTAD1 DPCD ZNF292 BDH1 YWHAB ANXA5 ASPDH RHOBTB3 RGN EPHX1 PLIN2 CES2 DMKN NDUFS5 CYP27A1 RSU1 SKAP2 CYCS CYP8B1 SERF2 H2AZ2 ACAT1 ALDOB RAB7A BUD31 HDAC2 ELF3 PPP1R16A HES4 MGAT1 CORO1B SERPINA6 RSL24D1 DHCR24 IQGAP1 FXYD5 ARFGAP3 PPDPF CYP2C9 TSPAN8 TIMM44 NUDT9 FKBP4 IMP4 MAGEF1 TIMMDC1 BTF3 MIMS1 TAX1BP1 RBM17 FTH1 STX3 IGF2BP3 EIF4G2 CBX6 FBL CCN2 C1QBP LMAN1 IFT57 AGRN YME1L1 SERPINF2 DGAT2 SMS METTL9 BAAT C19orf33 TSC22D3 EIF4A1 UBXN1 HBB SMIM19 ERO1A OTUB1 FAAP20 PRDX5 MYL6 BIRC3 DYNLRB1 ATP6AP2 CPB2 ZNF706 MRPL3 SOX4 CCN1 PSENEN QPRT PFDN4 DEDD2 MPV17 TES KIF5B DHRS4 DNALI1 SNRPF SIGIRR SLC39A4 SOD1 UBXN4 S100A11 BNIP3L BBX ETFRF1 SSR2 KRAS RIT1 ANGPTL8 SERINC2 C3 CAT SLC25A6 UBE2E3 SPATS2L CCZ1 LYZ RASD1 PAGE1 F7 WFDC2 SNRPD1 VMP1 BSG RBM25 NQO2 HLA-DRA CYP17A1 INTS6 CCDC85B ALAS1 CYP4F3 PPIC PRDX4 ENO1 HCFC1R1 CHMP1B CLDN7 CAVIN1 BIRC5 FGL1 AZGP1 WASF2 ECI2 ATP6V1D G3BP2 SCAND1 GCDH EIF4H C5 AGXT PLEKHJ1 ACOX1 ANXA13 SULT1A1 UBA1 C4BPA CYP4A11 HIF1A FKBP1A NDUFB3 FGB SLC22A7 NPW ACAA2 PNRC1 GC SERPINB6 HSBP1 LAMTOR1 ARID4B RNF114 TM4SF1 PIGT NICOL1 CDC34 MGMT SLC38A3 MRPL32 POLR1D MTHFD1 ATP6V0E2 DDIT3 RND3 CD99 GSTA1 PEMT CNPY3 SMLR1 TMED3 CYP2E1 TMEM141 TK1 CMTM7 VIM SFT2D1 PCK2 TSC22D1 CDKN3 SNRPB UBE2I CDO1 PDCD6 CYSTM1 ST6GAL1 NIP7 SNRPA1 MRPL18 LECT2 PARVB CFAP298 TUBA1C OSGIN1 BCAR1 ADH4 RBIS CCT6A PAH RBP4 CSRNP1 VIL1 DAXX PRMT2 PNMA5 HAO1 EHHADH ZNF207 GLYCTK EIF5 BRI3 TOMM7 RAMP1 REEP6 MGST3 TAT HNRNPC PDCD6IP M6PR CSAG1 HEXIM1 DDX17 SNRPE S100A14 ANP32B CHLSN TCEAL9 TUBA1A TMEM9 HPX CCL16 AFM VEGFB POLR1F MIDN TRMT6 PON1 RIDA PRKAR1B ZNF580 APOC3 S100A16 SH3BGRL3 CPS1 CADM1 DDX24 RHOB ACTG1 MAN1A2 LIMA1 TRA2B ORM1 RBP5 TMSB4X RCL1 SRM GOLM1 BANF1 RHOC DDIT4 ZBTB10 P4HA2 ESPN IQGAP2 ITM2A ST3GAL1 DAZAP2 ITGA5 FUNDC2 XRN2 COX7A2 CHID1 NDUFAF6 SRI BAG6 GNB1 PCYT2 CALU KRT18 MGST1 NDUFV3 SERBP1 HYAL1 IVNS1ABP RANBP1 BRK1 HDDC2 FABP1 RAB34 CLU GNS POLR2L HPR G6PD FUCA2 MYL12B ORM2 IGFBP4 MPST SHC1 UQCRH SELENBP1 CYP4F2 SYNCRIP DSTN TXNRD1 ERCC1 ECHDC2 NOP58 LUZP1 SELENOM POR OPTN SMC4 GSTA2 CHTOP MFGE8 SLC25A39 PDCD4 CACUL1 H3-3B GNMT GGH COXFA4L2 ATRAID PIM3 CAV1 MRPL43 HGD SOX9 MYL12A ANXA6 CD68 GMNN SMARCA4 VCP BTF3L4 SLC38A1 PRAP1 MSI2 CKB TNFSF10 PNISR DECR1 UQCC5 SEC14L2 SLC2A2 SQSTM1 PGK1 SULT2A1 SAMM50 TRIM28 CD59 DDAH2 CD151 GCC2 ARPC1B CDK5RAP3 TTR POMP SNW1 GAGE2A MTHFD2L MMAB SMIM26 POLR2C MYO6 PFDN6 SLC39A6 MAT1A EIF4A3 PLP2 SLC2A1 BBLN COXFA4L3 RAB11A MED28 AGR2 GLUL SNCG NAPRT PLEKHF2 UPP1 SNX6 SINHCAF FAM162A TIMM8B SEC11A ADSL FOXO3 PDCD2 CCT3 TAF1D SNRPB2 VKORC1 TRMT112 SUN1 CHPT1 H3-3A HSD17B8 ANGPTL3 NMB GPT2 LGALS1 TERF2IP FABP5 HMGCS2 MANBAL BHMT2 DSG2 LY6E TMEM106C ABCA6 FLOT1 DEGS1 SNRPN PDK4 ISYNA1 SELENOP CYBA ISG20 GLO1 WAC NELFE CCDC28B ATP6V0D1 CFB MFF RALY TFF3 EPCAM UBD MAP1LC3B DYNLL1 SMARCB1 UFM1 ATOX1 RAMAC CTSA ILK FASN RBPJ MET ESF1 CAPNS1 OS9 GRN AAMP COPE TRAPPC1 PSMG3 THBS1 APOA5 LGALS2 INSIG2 KDELR1 HADH CCNI MAGEA6 ZNF24 CHD4 PDZK1IP1 NPC2 PROC SLC39A1 CLASP2 TMEM120A ARF4 HSF1 EZR RHOA ERP44 ZFHX3 TRIM44 HILPDA SPATS2 TRA2A HES6 RNASE1 RTL8C TOMM22 RNH1 G6PC1 SERPIND1 ZC3H15 LBP TRAPPC4 OST4 FDPS NDRG1 STMN1 CD63 DYNC1I2 DCXR APOH ASL CRYL1 VCX MAD1L1 VEGFA CXCL8 TGFB1 SLC38A2 C12orf75 MYC RSRC2 TMEM176A BCAM NUCKS1 NAXE TPT1 MTTP CDK4 MRPL41 PDIA6 SORBS2 VCX3A MUC13 CFHR1 NDUFAF8 SLC3A2 FBP1 GANAB TCAF1 FNDC3B GLB1 NCKAP1 ACTB EIF1B MAPK13 MAGEA12 MAGEA3 SUCLG1 UQCR10 CCL20 LMNA DUSP23 EIF3H OAZ1 UBP1 RHOG HPGD MLF1 TKT SEMA6A CDK16 RAB11B GPI MYDGF CKAP4 METTL5 ACTR3 NUPR1 SLC52A2 PNKD ACMSD PHPT1 VASP TMBIM1 HRG GSTM3 LAMTOR5 FGFR1OP2 ANXA4 SLC50A1 NEDD9 EGLN1 SELENOS PIPOX MKKS ARL6IP1 ACOX2 TUBB2B GPATCH4 TAGLN2 TTC3 RBMS1 SBDS TSPO LAMC1 ANAPC11 TM7SF2 YWHAZ SERTAD3 DUSP5 TF CDC42 PLIN3 CDC37 PXMP2 GNAS HLA-DPA1 ITIH3 NDUFB9 RBM39 HMGA1 COPS9 MYO1B NDUFA2 HSD17B4 RBM3 PRSS23 PLEKHB2 RSF1 RNF5 GPT PSAP EGFL7 KRT19 DEPP1 RNASET2 SMAP1 GCA EEF1A1 BLVRB CNN2 ENAH HES1 MORF4L1 BRD3 FXYD2 FUOM MRPL17 ASPSCR1 CHMP4B MIDEAS MAGEC2 MRPL55 ANGPTL4 CSTA CENPW SELENOW NCBP2 UBE2V2 GFUS PLOD3 NR1I3 ATP5MK LDHA CIB1 LEAP2 LDLR TXNIP FAM133B VDAC2 PDIA3 RCN2 PHLDA2 RAB10 NEU1 ALDH7A1 AR STRAP RBM8A NDUFC1 CD302 NRP1 GCHFR COMMD6 CCT2 KMT2E PFKFB3 POLR2K MTHFS TST ATF5 DYNLT1 PRKAR1A ZFAND2A CHRDL2 F10 MAGEB2 TMSB10 A2M NDFIP1 FAH PRODH2 APOC1 UGCG HLA-A ACADSB MYL6B TFF2 HNRNPK MYL9 DIO1 FABP3 TCP1 STARD10 C8A ITGB1 VARS1 AGMO FMO5 C14orf119 EIF3M DCAF13 APOA2 GLYAT ATXN10 CGNL1 BAX SAR1B LEPROTL1 OCEL1 HNF4A ASAH1 NUSAP1 ABCB4 BRD2 ASGR1 FHL2 HOMER3 PCBD1 PAPOLA RSL1D1 HMGB2 TUBA4A TPI1 SSB NUTF2 KHDRBS1 TCEA2 TUBB2A BRIX1 PRPF38B ACSM2B MAFF SLC38A4 TIMM13 ATP6V1E1 RHBDD2 KHK SERPINA7 TPM2 PPP2R1A EIF1AX STOML2 PCBP4 PPP1R14B EIF3G TDO2 APRT GAGE1 DDX18 SERPINF1 ATP5MJ LGALS3BP EIF2S2 ALDH6A1 TM4SF4 GADD45G IRF2BP2 CDC42EP1 CCL15 PRCP ARMCX3 CYB5R3 TEAD2 KRT10 CYP2A7 TSPAN3 ICAM1 DPH3 CLIC1 ZNF428 TMEM230 CYP2D6 LAGE3 S100A10 PLPP2 POLR2E MIF CSNK2A1 PDIA4 TPM4 AOX1 SERPINC1 GOT1 COMMD3 CAP1 PPIL4 MEIS2 TAF3 TKFC PSMD7 LAMB1 BZW2 PRPF40A CES1 F12 HMGN1 TSG101 ORMDL1 EFNA1 AKR1C4 YY1 ZYX ITIH1 INO80C SCGN HNRNPH3 FN1 LDHB HINT1 CTSC PHF14 HSD17B2 SHMT1 DPYS CLDN15 SEL1L KLF5 UPB1 SLC27A2 DSP JPT1 DEFB1 CLK1 P4HA1 PCBP2 MZT2A BAG1 FKBP10 SNRPD2 NBEAL1 ATP5F1D TXNDC12 PHC2 GPX3 DCAF7 SUMF2 CHMP5 CTSD RBX1 GAGE12H LGALS3 PTMA ANXA2 RBCK1 PRR13 MLF2 CMTM8 HMGN3 PPP1R1A IGF2BP2 PRNP MAPK1IP1L GRHPR ERH H4C3 EVA1A EMP3 FCGRT NRBF2 OSTC MAPRE1 LSM2 IDH2 YKT6 CSKMT ITM2C BTG1 PLEKHA1 DHRS7 EPHX2 CALM1 CNBP VNN1 IL32 EIF3F AKR1C1 TTPA CCNL1 CBX5 FUS GABARAPL2 REX1BD PCLAF SRP14 PFDN2 ADH1C PDK1 FXYD1 ALDOA CTTN ADIRF RBP1 FUNDC1 APOM NUCLEOLIN ARPC2 APEX1 ATP6V1G1 BACE2 SERPINH1 SERPINA11 MRPL42 INSIG1 LIMS1 WDR45B CLDN4 UGT2B10 PLG UGT2B4 DHRS4L2 ACTL8 BAK1 ANP32A F5 SDC2 EIF3B HNRNPA1 PCK1 NME4 MACROD1 CMTM6 UGP2 AHSG ABAT NCBP2AS2 SLC29A4 VTN GET3 PKM HP PCMT1 POLR2F AQP9 AMD1 PABPC1 ACAA1 TARS1 PPIG PLOD1 NXT1 LAMTOR4 CYB5A SF3B5 NACA HABP2 CSNK1E FGGY ARF3 PAFAH1B3 PFKP SPP2 DYNC1LI2 FLYWCH2 HPD MRPL28 MCL1 CNOT10 CPNE1 OTC TGIF1 RGS2 LYPLA2 HNRNPA3 EID1 IGFBP1 BHLHE40 SLC1A5 SORD ADH1A SERPINB1 LSM7 UBE2L3 BZW1 B4GALT1 ARPC4 CDHR5 IMPDH2 DHTKD1 CSNK2B USH1C PGRMC1 CSTB TCF7L2 BTG3 CISD3 PLTP P2RX4 GATM MAP1LC3A DPP7 CFDP1 CALM3 NRBP1 TLCD4 MKNK2 LTAP1 HSD17B6 MEST SMARCC1 LYSET TMEM181 COA8 UQCRQ PTTG1 RTRAF NOSIP GPX1 EIF5A SRF MED4 PTGDS CACYBP SF3B6 CRTAP SLC6A8 CNIH4 TMEM50A IER3 GTSF1 ENSA ATP5MC2 GRB2 MTCH1 TMEM258 EIF4B LY6K ISOC1 ITIH2 NQO1 SLC75A1 UQCRB GPBP1 PLAAT4 KRT8 CBR1 MDK UBE2C CD164 GDI2 XRCC6 APCS RB1CC1 MIX23 NIT2 AP3D1 SMIM24 DUSP2 IFITM2 ASH1L RNF7 CP XRCC5 ARL2 AMBP TFRC ILF2 PPT1 DDX21 PDCL3 ATP1B1 FKBP3 YWHAG RDH16 TOMM20 TMEM176B PMVK S100A6 FGA ARID3A TMT1A PRMT1 APLP2 TMEM147 ARPC3 PRG4 CST3 LGMN RAN G0S2 BCHE SCCPDH CTSL CFHR2 MRPL12 POLR2J3 CDC123 HAGH S100A1 IFRD1 SCO2 C8G SUMO2 HINT2 ACAT2 CPD GBE1 CHCHD2 MLXIPL TMED4 CNKSR3 BEX1 PSME2 ERGIC3 EIF3E MSMO1 ODC1 CBX3 PPP1CB DDX3X MAL2 ALB SLC39A7 TMEM14C GAMT BAG3 FTCD NHERF1 KIF22 TENT5A EPC1 PLEKHA5 ATP5MC1 MYLIP CCT4 DRG1 ZC3H13 ARF1 RWDD4 S100A13 WTAP DNPH1 EBP AP2S1 ATP1B3 LAPTM4B BPNT2 HDAC1 HNRNPA0 GJB1 COX20 TMEM256 ARLN UBE2T TSPAN13 SYPL1 GPAM YWHAE TBL1XR1 CTAG2 ATP2B1 PRADC1 RTN3 RPN2 PHIP PERP APOC2 ADI1 BUD23 PFDN5 BCLAF1 ANKRD12 EIF4A2 PAG1 HNRNPA2B1 PLOD2 POLR1H HSD17B10 VPS72 TMEM205 CAPZB RALA PRDX2 AQP3 ALDH4A1 SPP1 NEDD8 WSB1 EGLN3 CHORDC1 AKR1C2 ARL4A CALR VCX2 PLBD1 SERPINE1 SLC27A5 KNG1 PPP1R11 MAP4K4 ACSM1 PCBP1 SPAG16 MGST2 FMO3 IFI27L2 SUB1 NAT8 ING2 PTGES2 HNRNPU SAP18 MRPL13 TFPT ATP1A1 SLC25A10 PTP4A3 NHERF2 COL18A1 CYP2C8 ADH6 VAMP5 CYP3A5 BHMT ALDH1L1 CD74 APOB G6PC3 UBL5 NNMT APP CPE CCT5 FETUB MED10 DRAP1 AKR7A3 S100A4 NPEPPS NUCB2 KLF4 APOE PAGE2B COX4I1 GAL3ST1 SAA1 C1R GSTP1 MARCKS COPB1 GTF3C6 PRDX6 TXNDC17 NDN AHSA1 GRB10 DPM3 IER5 ACSM2A RRAGD MACROD2 FBLN1 ANG ACP1 ANPEP PPIA HJV BNIP3 PAGE2 PSMF1 SPHK1 ATIC IGFBP2 NCSTN TFF1 TMED10 TMEM45A UBE2E1 ZNF22 C8B TLE5 CAV2 SPAG4 POLR2J PABPC4 AKR1A1
Column: 12943_2024_2062_MOESM2_ESM.xlsx-HVGs_of_subtype3-Unnamed_0

Paper: PMC11295380
